Paper: PMC10030116
Gene lists read by software from the paper's tables and supplementary files (Rummagene). Names were converted to human gene symbols, whatever the organism studied; row order is not kept.

Column: elife-81926-supp2.xlsx-HFD_TF_UP-geneID
Caption: pronounced changes shared between HFD and DDC samples by overlapping separate over-representation enrichment analyses (**Supplementary file 2**)  Over-representation analysis of upregulated and downregulated genes in HFD, DDC, and BEC-organoid formation datasets.Related to Figure 3
Genes (21): ANGPTL4 ASPM BRCA1 CCNA2 CCNB2 CDK1 ESPL1 FGB HMGCS2 MELK MYCN NCAM1 NEK2 PLK1 POLQ RAD51 SERPINF2 SLIT2 SOCS3 SPC25 UBE2C
